Source: Rummagene, which extracts columns of genes from supplementary tables. Genes are given as human symbols even where the study used another organism, and not in the table's order.

Genes (8): AKT1, MEF2C, MTOR, MYF5, MYOD1, MYOG, PAX3, PAX7
Column: main.nxml--Gene
Caption: protein synthesis bioactivity. Specifically, proteins involved in the myogenesis and hypertrophy mechanisms were targeted (**Table 1**)  Examples of Uniprot entries used for targeted approach to identify proteins of interest for prediction of muscle synthesis bioactive peptidesKS6B1KS6B24EBP1MTORRS6AKT1MYOD1MYF5MYOGPAX3PAX7MEF2C

Paper: PMC8079236
